Paper: PMC9043569 (part 3 of 3)
Gene lists read by software from the paper's tables and supplementary files (Rummagene). Names were converted to human gene symbols, whatever the organism studied; row order is not kept.

Column: mmc8.xlsx-GPCRs-GPCRs
Caption: Supplementary Data 8
Genes (230): ACKR3, ADGRF4, CHRM5, GALR3, RAMP1, ADRA1D, C5AR2, LTB4R, ADGRG1, GPR137, ADGRL2, CHRM1, LPAR6, LPAR4, TAS2R19, ADGRF1, ADGRF5, FZD8, PTGER3, ADGRE5, ADRA2A, ADRB3, TAS1R1, GPR160, GPR18, CELSR2, FZD9, HTR1F, PRLHR, OXER1, GPR157, CELSR1, GPR27, ADGRG5, ADGRV1, GPRC6A, GPR161, P2RY11, AGTR1, F2R, GRM7, CHRM4, OXGR1, CYSLTR1, LPAR2, PTGDR2, P2RY8, GRM6, OPN3, ADGRL1, GABBR1, S1PR4, FZD3, C5AR1, ADGRG4, TSHR, CXCR2, CCR4, SMO, TAS2R20, CXCR3, TPRA1, SSTR2, GPR142, TAS2R5, HTR1D, HRH4, AVPR1B, GPR37L1, GPR35, GPR34, ADRA2C, ADGRB1, TAS1R3, ADGRG2, FFAR3, GPR63, CXCR5, GPR22, ADGRA2, GPR61, CCR10, GPR146, GPR143, MTNR1A, GHRHR, GPBAR1, FZD5, ADGRF3, FPR1, GPR132, NPY5R, LGR6, CNR1, OPRM1, ADORA3, ADGRG3, GRM2, TACR2, ADRA2B, ADGRA3, ACKR4, HRH1, GPR12, GPR65, QRFPR, GPR135, GPR174, PTGIR, OPRK1, SSTR1, GRM8, GALR1, FZD6, GPRC5A, LGR5, TAS2R31, FZD7, ADRB1, GALR2, CHRM3, PTAFR, GPR173, GPR83, CXCR6, GPER1, S1PR2, HTR2B, LPAR5, GPR85, ACKR2, ADGRD2, SUCNR1, ADGRE2, ADRA1B, CCR1, GPR37, LTB4R2, GIPR, ADGRG6, DRD4, GPR42, VIPR1, ADGRL3, GPR19, CCR9, CXCR4, MAS1, TAS2R30, GPR68, TAS2R14, FFAR2, C3AR1, MC1R, FFAR4, HRH2, F2RL1, RXFP4, GPR39, OPRD1, NPY1R, SCTR, GRPR, CNR2, S1PR3, CCR6, TAS2R10, CX3CR1, FZD10, TAS2R13, ADGRD1, GPRC5C, GPR107, GPR171, CCR2, GPR55, PTGER1, GLP1R, DRD2, GABBR2, HTR4, ADGRB2, LGR4, GPR75, ADRB2, GPR82, PTGER4, ADGRG7, FFAR1, LPAR3, FZD2, FZD1, PTGER2, P2RY1, GPR153, CELSR3, NPFFR1, PTGDR, BDKRB1, GPR179, NMUR1, TAS2R43, PTH2R, ADORA2A, CASR, DRD5, TAS2R4, ADORA2B, RAMP2, P2RY2, TAS2R46, CRHR1, GPR3, BDKRB2, TBXA2R, P2RY10, FZD4, KISS1R, GRM3, GPR150, P2RY6, GPRC5B, CCRL2, OXTR, TAS2R50, GRM4, LPAR1, GPR52, CCKBR, GCGR

Column: mmc8.xlsx-NH_Recs-Nuclear_Hormone_Receptors
Caption: Supplementary Data 8
Genes (40): PPARA, NR4A2, RXRB, NR2E3, RARB, NR4A1, NR2C2, RORC, NR2C1, RARA, NR6A1, RXRA, RARG, ESR2, ESRRG, NR1I3, THRA, AR, NR3C2, NR1D2, NR1I2, NR2F1, HNF4A, NR0B2, NR3C1, RORA, THRB, NR5A2, ESRRA, PPARG, NR1H3, NR2F6, NR4A3, PPARD, NR2F2, NR1D1, NR1H2, NR1H4, VDR, HNF4G

Column: mmc8.xlsx-IL_Recs-Interleukin_Receptors
Caption: Supplementary Data 8
Genes (37): SIGIRR, IL15RA, IL2RG, IL12RB1, IL17RA, IL10RA, CNTFR, IL12RB2, IL3RA, IL20RA, IL22RA1, IL17RB, IL6R, IL23R, IL6ST, IL20RB, IL17RD, IL1R1, CSF2RB, IL7R, IL1R2, IFNLR1, IL11RA, OSMR, IL10RB, IL17RC, IL18R1, IL17RE, LIFR, IL36R, IL27RA, IL4R, IL13RA1, IL9R, LEPR, IL2RB, CSF2RA

Column: mmc8.xlsx-Integrins-Integrins
Caption: Supplementary Data 8
Genes (24): ITGA9, ITGAM, ITGA10, ITGB2, ITGAX, ITGB1, ITGB6, ITGA11, ITGAL, ITGAV, ITGB8, ITGAE, ITGB3, ITGA7, ITGA3, ITGB7, ITGA8, ITGA2B, ITGA1, ITGB5, ITGA4, ITGA2, ITGB4, ITGA6

Column: mmc8.xlsx-TLRs-Toll-Like_Receptors
Caption: Supplementary Data 8
Genes (8): TLR7, TLR5, TLR2, TLR9, TLR1, TLR4, TLR6, TLR3

Column: mmc8.xlsx-RTKs-Receptor_Tyrosine_Kinases
Caption: Supplementary Data 8
Genes (58): PDGFRB, LMTK2, DDR1, RET, MET, ROS1, ACVR1C, LMTK3, EPHA8, TYRO3, ROR1, FGFR2, AXL, KIT, ACVR1B, MUSK, ERBB3, FGFR4, CSF1R, FGFR3, EPHB1, STYK1, LMTK1, ACVR1, TGFBR1, ACVRL1, FGFR1, EGFR, BMPR1B, RYK, DDR2, ROR2, IGF1R, EPHB4, TIE1, EPHA7, EPHA4, ACVR2A, EPHA2, INSR, MERTK, ERBB2, AMHR2, LTK, FLT1, EPHA1, ACVR2B, PTK7, BMPR1A, EPHA10, EPHB6, EPHB2, MST1R, TGFBR3, EPHB3, NTRK2, BMPR2, TGFBR2

Column: mmc8.xlsx-RTPs-Receptor_Tyrosine_Phosphatases
Caption: Supplementary Data 8
Genes (20): PTPRA, PTPRR, PTPRT, PTPRS, PTPRB, RIGI, PTPRZ1, PTPRK, PTPRJ, PTPRN, PTPRC, PTPRG, PTPRD, PTPRN2, PTPRM, PTPRE, PTPRO, PTPRU, PTPRH, PTPRF

Column: mmc8.xlsx-TNFRs-TNF_Receptors
Caption: Supplementary Data 8
Genes (28): LTBR, FAS, TNFRSF13B, TNFRSF1B, TNFRSF11A, EDAR, TNFRSF18, CD40, TNFRSF4, TNFRSF10D, TNFRSF11B, TNFRSF8, TNFRSF10B, TNFRSF13C, TNFRSF25, TNFRSF6B, TNFRSF9, TNFRSF21, TNFRSF1A, CD27, TNFRSF10C, TNFRSF17, NGFR, EDA2R, TNFRSF14, RELT, TNFRSF10A, TNFRSF12A

Column: mmc8.xlsx-NOD_like-NOD-Like_Receptors
Caption: Supplementary Data 8
Genes (15): NLRP14, NLRX1, NLRP11, NLRP8, NLRP12, NOD2, NOD1, NLRP9, NLRP10, NLRP6, NLRC3, NLRP1, CIITA, NLRC5, NLRP2

Column: mmc8.xlsx-Small_Cat_Recs-Small_Catalytic_Receptor_Families
Caption: Supplementary Data 8
Genes (22): NPR2, GFRA3, FCER1G, IFNGR2, DHX58, MS4A2, IFNAR1, CSF3R, RIGI, GHR, EPOR, IFIH1, PRLR, MPL, IFNAR2, GUCY1B1, GUCY1A1, IFNGR1, GUCY2D, GFRA1, GUCY2C, NPR3
